Paper: PMC12635123
Source: Rummagene, which extracts columns of genes from supplementary tables. Genes are given as human symbols even where the study used another organism, and not in the table's order.

Column: 42003_2025_Article_8982.nxml-Table_3-Protein; 42003_2025_8982_MOESM2_ESM.pdf-1-Dataset
Genes (5): AARS1, AATF, ABCF1, AGGF1, AKAP1
